Paper: PMC10320858
Gene lists read by software from the paper's tables and supplementary files (Rummagene). Names were converted to human gene symbols, whatever the organism studied; row order is not kept.

Column: fmed-10-1197846.pdf-11-Pathway_Gene
Genes (21): ATM BBC3 CA9 CALR CDKN1A DDB2 DNAJC3 FAS HMOX1 HSPA4 HUS1 MMP9 RAD17 RAD9A RIPK1 SERPINE1 SLC2A1 TNFRSF10A TNFRSF10B TNFRSF1A VEGFA

Column: fmed-10-1197846.pdf-12-HMOX1
Genes (9): AKR1B1 EDN1 GCLC GCLM HSPA4L NFAT5 NQO1 PRDX1 SLC5A3

Column: fmed-10-1197846.pdf-13-Genes
Genes (33): AKR1B1 ATF6 ATG7 ATM BBC3 CA9 CALR CDKN1A CHEK2 DDB2 DNAJC3 GCLC GCLM GRB2 GSR HMOX1 HSPA4 HUS1 LDHA MMP9 NQO1 PRDX1 RAD17 RAD51 RAD9A RIPK1 SERPINE1 SLC2A1 TNFRSF10A TNFRSF10B TNFRSF1A ULK1 VEGFA

Column: Table_1.DOCX-1-Pathway_Gene
Caption: The expression level of 84 stress genes (**Supplementary File 1**)  Click here for additional data file
Genes (30): AKR1B1 ATM BBC3 CA9 CALR CDKN1A DDB2 DNAJC3 EDN1 FAS GCLC GCLM HMOX1 HSPA4 HSPA4L HUS1 MMP9 NFAT5 NQO1 PRDX1 RAD17 RAD9A RIPK1 SERPINE1 SLC2A1 SLC5A3 TNFRSF10A TNFRSF10B TNFRSF1A VEGFA

Column: Table_1.DOCX-2-Genes
Caption: The expression level of 84 stress genes (**Supplementary File 1**)  Click here for additional data file
Genes (37): AKR1B1 ATF6 ATG7 ATM BBC3 CA9 CALR CDKN1A CHEK2 DDB2 DNAJC3 EDN1 GCLC GCLM GRB2 GSR HMOX1 HSPA4 HSPA4L HUS1 LDHA MMP9 NFAT5 NQO1 PRDX1 RAD17 RAD51 RAD9A RIPK1 SERPINE1 SLC2A1 SLC5A3 TNFRSF10A TNFRSF10B TNFRSF1A ULK1 VEGFA
